Source: Rummagene, which extracts columns of genes from supplementary tables. Genes are given as human symbols even where the study used another organism, and not in the table's order.

Genes (8): TLR9 IFI16 IFIH1 EIF2AK2 RIGI TLR7 ZBP1 IRF7
Column: kez242.nxml-Table-Unnamed_0
Caption: significantly reduced systemic IFN-I scores in whole blood RNA compared with the placebo group (**Table 1**)  IFN score and molecules in IFN-I pathway, per treated groupParameterType I IFN score0240, median (25th–75th percentile)a24, median (25th–75th percentile)aTLR7TLR9MyD88IFIH1DDX58IFI16ZBP1EIF2AK2IRF7

Paper: PMC6909893
